Paper: PMC13786369
Gene lists read by software from the paper's tables and supplementary files (Rummagene). Names were converted to human gene symbols, whatever the organism studied; row order is not kept.

Column: v1.xml-1-Gene
Genes (5): BAX, CASP3, CASP7, GAPDH, TP53
